Paper: PMC11444148
Gene lists read by software from the paper's tables and supplementary files (Rummagene). Names were converted to human gene symbols, whatever the organism studied; row order is not kept.

Column: ijms-25-10063.nxml-Table_1-Target
Genes (52): PRKCD, PLAT, DNMT1, ADRB2, PRCP, PLAU, NR3C2, ADRA1D, ALPL, CYP1B1, CTSD, ADRB1, CA7, CACNA1H, TNF, ADRA2A, SLC1A2, CA2, CASP9, MIF, RELA, CYP1A1, PTGS1, MAOA, CAPN1, SLC9A1, CCR2, NR1I2, FOS, HDAC8, NFKB1, VDR, NOS2, JUN, MPO, NOS3, PSMB1, TLR4, RET, PTGES, RAC1, MMP9, PDE3A, PTGS2, ENPP1, ICAM1, GSK3B, NOX1, DPP4, GUSB, PDGFRB, NFE2L2

Column: ijms-25-10063.nxml-Table_2-Target
Genes (6): TNF, NOS3, JUN, PTGS2, MMP9, TLR4
